Paper: PMC11780320 (part 2 of 15)
Source: Rummagene, which extracts columns of genes from supplementary tables. Genes are given as human symbols even where the study used another organism, and not in the table's order.

Column: ALZ-21-e14375-s013.xlsx-modules_BA40-M8_Mitochondrial
Genes (236): AADAT AAMDC ABHD6 ACTL6A ADPRS AGTPBP1 AKR1A1 AKR1C1 ANAPC15 ANP32A ANXA11 APBB1 APP ARHGDIA ARHGEF12 ARMC10 ASPH ATCAY ATG3 ATP13A2 ATP5F1B ATP5ME ATP5PB ATP5PF ATP5PO ATP8A1 ATRN BAX BBOX1 BET1 CACNB4 CAMK2D CBR4 CCS CD59 CDC27 CDH18 CDH4 CELF4 CHD3 CLSTN2 CMBL CNOT4 COG3 COL11A1 COMMD4 COPG2 COPS7A COX20 COX7A2L CTNNA1 CUL3 CUL4A CYP4F11 CYTH3 DAB2IP DBT DLST DNAJA3 DNAJC9 DPH5 DRAP1 DSTYK DUSP15 EBAG9 EIF4E EIF4EBP2 ELFN2 EMD ENOPH1 ERBIN ETNPPL EXOSC2 EXOSC8 FAM162A FBXO11 FERMT2 GABRB1 GALK2 GCAT GCHFR GEMIN5 GNG12 GUK1 H1-10 HARS1 HDAC6 HOOK2 HP1BP3 HSPBP1 HTRA2 HYCC2 IDE IER3IP1 IMPA2 IQGAP1 ITPRID2 ITSN1 KCNA4 KCNJ6 KHK KRAS KYAT3 LGALS3BP LIMCH1 LZIC MACROD1 MALSU1 MAP3K7 MAPDA MARK4 MB21D2 MDGA2 METTL13 MICOS13 MKRN2 MLF1 MOB1B MOSPD2 MPP7 MRPL14 MRPL15 MRPL53 MRPS28 MT-ATP8 NAE1 NDUFA7 NDUFB6 NDUFB8 NDUFS1 NDUFS2 NEK1 NHERF2 NKIRAS1 NMNAT3 NNT NOTCH2 NRP1 NSD3 NTAN1 NUBPL NUDT12 NUDT15 NUDT2 OGDH OLA1 OSBP OSCP1 OTUD7A PA2G4 PAICS PALD1 PAPSS2 PBDC1 PCDHAC2 PDHB PFDN6 PFKFB2 PHB2 PIGU PKLR PLEKHG5 PLSCR1 PPP1R8 PSD PSME3 PURA PYURF RAB11FIP5 RABEP2 RBBP9 RBM12 RIMBP2 RIMS2 RNASET2 RNF141 RNH1 RNPEP RPL10A RPL18 RPL28 RPL34 RPL4 RPL5 RPL7 RPL7A RPL8 RPP30 RPS23 RPS6KB1 S100A11 SAA2 SAP30BP SARAF SCRN3 SDF2 SEC23B SEMA6D SERAC1 SERPINB8 SLC16A3 SLC25A18 SLIRP SMS SNAPIN SPATS2L SPTB STK11 SUCLA2 SUCLG1 TAF4 TAMM41 TAX1BP3 THNSL1 THOP1 TMEM223 TNS2 TPD52 TPGS2 TPT1 TRNT1 TRRAP TSC1 TSLIG3A TUBGCP2 TWF1 UAP1 UBE2O UQCRB UQCRQ USP7 VPS25 VPS37A VTI1B WRNIP1 ZC3H18

Column: ALZ-21-e14375-s013.xlsx-modules_BA40-M9_Mitochondrial
Genes (661): AASDHPPT ABCB1 ABCF3 ABCG2 ABLIM3 ACACA ACAD9 ACAP2 ACAP3 ACE ACLY ACTN2 ACTR1B ADAM17 ADD1 ADRA1B ADRA2A AFF4 AGAP1 AGAP3 AGPS AHDC1 AIFM1 AIFM3 AKT3 ALG11 ALG13 ANAPC7 ANK3 ANKFY1 ANKIB1 ANKRD13A ANKRD29 ANKRD34A AP3M2 APBA2 APPL1 ARB2A ARFGAP2 ARG2 ARHGAP4 ARHGAP44 ARMC1 ARPC1A ARPC5 ARPC5L ARRDC1 ARV1 ASCC3 ASPHD1 ATG12 ATG4B ATP1A1 ATP1A3 ATP5MK ATP6V1E1 ATP6V1F ATP8A2 ATXN2 B3GAT3 BAG1 BAG4 BBS9 BCAS2 BCCIP BCLAF1 BDH1 BICD2 BLOC1S2 BLTP3A BMI1 BNIP1 BRIX1 BRK1 BRWD1 BTN3A3 C18orf32 C2CD2 C4A C6orf47 C8orf33 CACNA2D2 CACNG3 CADM2 CALCOCO1 CALM1 CALR CAMK2G CAMK4 CAMKV CAMTA2 CASP3 CAV1 CBLL1 CCDC177 CCDC93 CCK CCSAP CCT6B CD151 CD276 CD34 CD53 CDH10 CDKN2D CERK CETN2 CHAMP1 CHD8 CHRD CIAO2B CIAO3 CIRBP CISD3 CLINT1 CMIP CMPK1 CNOT1 CNOT10 CNOT11 CNOT7 COA7 COG5 COMMD6 COPS2 COPS5 COPS8 CORO6 CPLX2 CPNE5 CPSF2 CRCP CRHBP CRIM1 CRIP2 CRK CRKL CRTC3 CSNK1G3 CSTF1 CSTF2T CTIF CTNNBIP1 CTNND1 CTSF CYB5A CYP27A1 CYTH2 DCP1A DCTN2 DDHD1 DHRS7B DIPK1A DMAC2L DMD DMWD DNAJB2 DNAJC10 DNAJC13 DNM3 DOK1 DPH2 DSTN DTYMK DYNLT1 ECE1 EEF1A2 EEF1B2 EEF2 EHD2 EIF2B3 EIF3E EIF3H EIF5A2 ELK1 ELMOD1 ELP5 EMC2 EMC3 EML4 ENTPD1 EOGT EPB41L1 EPN3 ERBB4 ERLEC1 F11R F13A1 F3 FAIM FAM117B FAM120B FAM13A FAM168A FAM171A2 FAM219A FAM91A1 FAR1 FBXO30 FHL3 FIG4 FKBP8 FKRP FLAD1 FLRT2 FMNL1 FN1 FNTB FRY FUCA1 FXYD6 G3BP1 GABRD GALNT16 GAS2L1 GAS6 GAS7 GBF1 GDE1 GGH GGPS1 GID4 GIGYF1 GIMAP4 GIT1 GJA1 GLRX3 GLYR1 GNA11 GNE GNG2 GOLGA2 GOLM2 GOLPH3 GOLPH3L GOT2 GPC5 GPR162 GPR37L1 GPT2 GPX1 GREM1 GRIPAP1 GSTM5 GUCY1B1 HCN3 HDDC3 HECTD3 HECTD4 HEMK2 HERC2 HID1 HIRIP3 HLA-G HMOX1 HNRNPC HNRNPDL HPCAL4 HVCN1 ICAM5 IDI1 IFI16 IFIT2 IFT74 IL6ST INIP IQSEC2 IRAG2 IREB2 ISLR ITGB4 ITGB5 JMY KCNAB2 KCNH6 KCNJ4 KCNMA1 KCTD10 KHDRBS3 KIAA0513 KIF21A KMT2A KRIT1 KRT16 KSR1 LAMB4 LARP4 LARP7 LASP1 LIX1L LNPEP LONP1 LRP8 LRRC14 LRRC8A LSG1 LSM12 LSM14A LTAP1 LYPLA1 LYRM4 LZTFL1 MAGED2 MAGEE1 MAN1A1 MAN2B2 MAP3K12 MAP3K20 MAP4K5 MAPKAP1 MAPRE3 MARCHF5 MASP1 MAZ MB MCF2L2 MEF2D MELTF MFSD6 MGLL MGST3 MIB2 MICALL2 MICOS10 MID1 MIOS MKLN1 MLEC MMGT1 MOB3A MOXD1 MPHOSPH6 MPP2 MPP3 MPZL1 MRPL27 MRPL38 MRPL49 MRPS18A MRPS25 MSTO1 MTA2 MTMR2 MTOR MYBBP1A MYH7B MYL6 NAA15 NANP NAP1L1 NCOR2 NCSTN NDRG3 NDRG4 NDUFA11 NDUFA2 NDUFAF6 NDUFC1 NECTIN1 NECTIN3 NELFA NEURL4 NFIA NHEJ1 NOL7 NONO NOP56 NPL NRBF2 NRCAM NSFL1C NSMCE1 NT5C3A NTRK3 NUAK1 NUP210 NUP50 NUP85 NUP88 OTUD4 OTUD7B PACS2 PACSIN2 PAK1 PARD3B PCDH8 PCYOX1 PDE2A PDIA3 PDLIM5 PDLIM7 PDS5A PEX10 PEX5 PFN1 PFN2 PGGT1B PHACTR1 PI4KB PIK3CA PLCD1 PLOD3 PLPP1 PLS3 PLXNA1 PLXNA2 PML PNISR PNKP POFUT1 POLE3 POLE4 POLG2 POLR1E POLR2K POLR2M POLR3A POLR3F POP7 PPCS PPFIBP1 PPIG PPIH PPM1F PPP1R12A PPP1R16A PPP2CB PPP2R2A PPP4C PPP5C PPT1 PQBP1 PRDX4 PRKAG1 PRKCB PRKCI PRKN PRMT1 PRMT8 PRPF19 PRPF40A PRRC2B PRTFDC1 PRX PSMA7 PSMB8 PSMD4 PSMD8 PSPH PTBP2 PTCD1 PTGES3 PTGR3 PTP4A2 PTPN4 PTPRN PTPRU PWP1 RAB1B RAB2A RAB35 RAB3B RABEP1 RABGAP1 RABIF RAF1 RALGAPB RAMAC RANBP2 RAP1A RAP2B RAPGEF1 RAPH1 RBBP7 RBM10 RBM22 RBM24 REPS2 RETREG3 RFK RGL2 RGS7BP RIMS1 RNASE6 RNF11 RNF113A RNF20 ROCK2 RPF2 RPL30 RPL36A RPRD1B RPRD2 RPS16 RPS18 RPS25 RRM2B RTN4R RWDD1 RYR1 SANBR SAT2 SCAF1 SCAMP3 SCAP SCARB1 SCARB2 SCD SCN1B SCRG1 SCYL2 SEC13 SEC22B SEC24C SEC61B SEPHS1 SESTD1 SEZ6L2 SFN SGSM1 SGTA SH3KBP1 SIAH1 SIGMAR1 SIPA1 SLC18B1 SLC1A3 SLC1A6 SLC22A23 SLC22A5 SLC25A13 SLC25A40 SLC2A3 SLC2A8 SLC30A1 SLC39A10 SLC44A2 SLC4A3 SLC4A8 SLC6A12 SLC6A7 SLC6A9 SLITRK1 SLITRK3 SLK SMAP2 SMARCA4 SMG1 SMNDC1 SMPD4 SND1 SNRPN SNX12 SNX3 SOAT1 SPINT2 SPTA1 SRPK1 SRR SRSF12 SRSF2 SS18 SSB STAM STAM2 STK11IP STT3B SVIP SYNE2 SYNE3 SYNPO SYNRG SYT1 SYT7 TAF15 TANC1 TAOK3 TARDBP TATDN1 TAX1BP1 TBCEL TDP2 THBS4 THTPA TIAL1 TIAM2 TMA16 TMED5 TMEM132D TMEM263 TMEM59L TMEM65 TMEM87A TMEM9 TNFRSF21 TNIK TNK2 TOM1 TOM1L2 TOMM5 TP53RK TRA2B TRAPPC11 TRAPPC14 TRAPPC2L TRIM47 TRIM9 TRIP11 TSC2 TSC22D2 TTBK1 TTC19 TTC39B TTYH1 TXNDC17 UBAP2 UBE2E3 UBE2G1 UBE3C UBFD1 UBQLN4 UBXN7 UCHL1 UCHL3 UNC119 UNC80 UQCC4 USP13 USP30 UVRAG VANGL2 VAPB VPS28 VPS33A VPS35L VPS51 WAC WARS2 WDR12 WDR17 WDR5 WDR82 WDTC1 WWC3 XIAP XRN1 YTHDC2 YTHDF2 YWHAB YWHAE YWHAG YWHAH YWHAZ ZCCHC17 ZFYVE26 ZMIZ1 ZMYM2 ZMYND8 ZNF512B ZNHIT3 ZW10

Column: ALZ-21-e14375-s013.xlsx-modules_BA40-M10_Protein_synthesis
Genes (115): ABHD12 ACOT8 ADD1 ADH1B AFG1L AGPAT4 AGPAT5 AKAP11 ANXA7 AOC3 AP3M1 APOA2 ARFIP1 ATG2A ATP5F1A AUP1 BANF1 BCAN BCO2 CAMK2G CAMKV CAND1 CCDC186 CD46 CD9 CERS1 CLYBL COX16 COX6B1 CPNE1 CSNK2A1 CSNK2A2 DCPH1 DDAH2 DENND11 DPM1 DPYSL5 ECPAS EEF1AKMT2 ENTREP1 FKBPL FUT8 FYTTD1 GATB GNAS GNPNAT1 GPATCH8 GSS HAX1 HNRNPA2B1 HTATSF1 HUWE1 IARS2 JTB KLHL42 LAMC1 LGI3 MAPK8IP1 MBLAC2 MBOAT2 ME2 METAP2 MTMR10 NAXD NCAN NIT2 PGRMC1 PHF14 PIGT PKM PNOC POLR2A PRDX6 PSMD2 PTGS1 RBM39 RCN1 RPS27L RPS6KA2 S100A7 SALL2 SARS2 SEMA7A SLC30A3 SLC39A7 SLC4A2 SLITRK4 SLMAP SNF8 SNU13 SNX2 SON SPATA33 SPRY2 SRP19 STRN3 SUCO SUN2 TAGLN3 TAOK2 TESC THEM4 THSD7A TMEM151A TMPO TNPO3 TOM1L1 TRIM28 TSPYL4 TTC7B TUBGCP3 VMP1 VSIG4 VWF ZFYVE9

Column: ALZ-21-e14375-s013.xlsx-modules_BA40-M11_Unknown
Genes (351): AARS1 ABCB10 ABCB7 ABCB9 ABHD10 ABI1 ACADVL ACBD5 ACOT1 ACTR2 ADAM11 ADO ANKRD46 ANO10 AP1AR APBA1 APIP APOOL ARFIP2 ARHGAP23 ARHGAP39 ARHGEF7 ARL3 ARL6IP5 ATE1 ATG14 ATG4C ATP12A ATP7A ATXN7L3B B4GALNT1 BABAM1 BBS1 BNIP3L BORCS7 BPNT2 BST1 C1QBP C5orf22 CACNA2D1 CACNB2 CADM1 CAMK2B CAMKK1 CCDC85A CCDC90B CCN3 CCT2 CDK16 CDK17 CHRM4 CHURC1 CLNS1A CLPB CLTA CNOT3 CNRIP1 COG1 COLGALT2 COMMD10 COX11 COX15 CPSF1 CPSF6 CREG2 CRTAC1 CSNK1D CTPS1 CTTNBP2NL DAD1 DAPK3 DAZAP1 DCTN3 DCTN5 DDI2 DDX1 DHRS4 DIS3 DMXL1 DNAJC17 DNAL1 DNAL4 DNM1 DNPEP DPYSL2 DTNA DTNBP1 DUSP14 DYNC1I1 EEIG2 EFNB3 EHD4 EIF2B5 EIF5 EIPR1 ELAPOR2 EMC10 EMC6 ENTPD2 EVL FAM120A FAM171B FAM185A FAM81A FAM8A1 FARP2 FARS2 FBLN5 FBXO42 FKBP2 FRMD5 FUT9 GALK1 GAN GANAB GAR1 GATC GFER GFOD1 GFPT1 GFRA2 GIGYF2 GLG1 GLRX5 GLUL GNAL GNPTG GOLGA5 GPSM1 GRAMD2B GYG1 GYG2 HACL2 HADHA HAPLN3 HARS2 HDHD5 HERC1 HINT1 HPRT1 HPS4 HRH1 HSD11B1 HSP90AB1 HSPA13 ICA1L IFT46 IGF1R IGF2R IGFBP6 IGHMBP2 IKBKB IMPDH1 INTS3 IRS1 ITGA1 JAK2 KCNA3 KCTD1 KGD4 KIAA1549 LAMC3 LAMTOR2 LANCL1 LBR LDAH LEMD3 LGI1 LIAT1 LIME1 LIN7B LMTK3 LNPK LPCAT3 LRFN5 LRRC47 LYSMD1 MACO1 MAGI1 MAGI3 MAN2C1 MAP3K13 MAP3K4 MAPK14 MAST1 MAVS MCM3AP METTL5 MFF MRPL17 MRPL55 MRPS12 MRTO4 MSI1 MTHFD2L MTMR3 MTPAP MYH10 MYL1 MYO1F NAA20 NCAM1 NCBP1 NDC1 NDEL1 NGLY1 NHLRC2 NUCLEOLIN NUDT14 NXPH3 NYAP2 ORAI2 OTULIN PAIP1 PALMD PCDH17 PCYT1A PDCD4 PDE12 PDGFRB PDLIM4 PENK PES1 PFKL PID1 PIP4P2 PKN1 PLCG1 PLEKHA7 PLEKHM3 PLPPR4 POLR3C PPHLN1 PPIB PPM1G PPP2R1B PPP2R2B PPP6C PPWD1 PRKAB2 PRPF31 PRR36 PSD2 PSEN2 PSMB10 PSMF1 PTK7 PTPN23 PTPRG PYROXD1 RAB10 RAB3C RACK1 RALGPS1 RALY RASSF2 RCAN2 RCC1 RCOR3 REEP1 REEP2 RELA RETREG1 RETREG2 RGMA RHOQ RIMOC1 RIMS1 RIN1 RNASE4 RNF41 RPAP3 RPL26 RPL27A RPS7 RTN1 RUSC1 SCG5 SDF4 SEC23IP SEC24A SEC24B SEMA4C SERPINB1 SGIP1 SH3GLB2 SHANK2 SHD SIL1 SLC24A4 SLC38A10 SLC39A6 SLC7A2 SLC7A5 SLC7A6OS SMARCD1 SMC3 SNX1 SNX11 SPG11 SPRED1 SPTBN1 SRSF10 SST SUB1 SYNDIG1 SYNGR2 SYT13 TAC1 TACC2 TBC1D13 TCN2 TDRKH TERF2IP TIMM17B TINAGL1 TM9SF4 TMED8 TMEM163 TMEM205 TMEM59 TRIP12 TSPAN7 TTBK2 TUBGCP4 TUSC3 TXN2 UBE2B UBE2J1 UBE4A UCK1 UFSP2 UXT VAMP8 VPS26C VPS53 VPS9D1 VTI1A WBP1L WDR45B WDR77 WDR89 WDR91 WFS1 WIPF2 WWP1 XRCC1 YARS2 ZC3HAV1 ZFPL1 ZNG1B

Column: ALZ-21-e14375-s013.xlsx-modules_BA40-M12_Synaptic
Genes (108): AARSD1 ADCK5 AEBP1 AK5 AP1G1 ASAH1 ATG9A ATP6V1D BCKDHB BCL7A CASD1 CDA CHGB CLPP COBLL1 COPRS CORO2B DDOST DDX17 DGUOK DHODH DIRAS2 DPP10 DYNC1H1 EEF1A1 EFNB2 EXOC3 EXOC8 FAM169A FAM3C FASTKD4 FNDC3A GAP43 GAPDH GAPVD1 GET3 GGT7 GLS2 GLUD2 GNAZ GOLGA4 GSDME HAGH HIP1R IDH2 IDH3A IFI35 KHDRBS2 KPNB1 LPCAT1 LRP1B LRRC59 MAGED1 MAN1B1 MAST3 MIER1 MOCS1 MTMR12 NDUFV1 NT5DC3 NUCB1 NUCB2 OGT OPHN1 OSTM1 PAG1 PHAX PICK1 PIGQ PIH1D1 PLCB3 PPP3CA PREX1 PSMD1 PTPRE RAB22A RAB3GAP2 RCBTB1 RCBTB2 RERE RHOG RIC8A ROBO2 RPS6KA1 RTN1 RUFY1 SAMM50 SDCCAG8 SEPTIN3 SERPINI1 SSBP1 STRADA SYAP1 SYNCRIP TANC2 TGOLN2 TIMCC TMEM9B TNRC6B TNS3 TOX TP53BP1 TRIM33 TSTD1 TTC5 UQCRC2 WDR7 ZMAT2

Column: ALZ-21-e14375-s013.xlsx-modules_BA40-M13_Unknown
Genes (88): ABI3 ADAM10 ADAR ADCY2 AGL AHCY ALDH18A1 ANKS1B APOL2 ARFGEF1 AURKAIP1 CDH22 CELF1 CHCHD4 CIB1 CLIC1 COL3A1 CRELD2 CSMD3 DHRS13 DUSP12 EFNB1 EIF4G3 EPB41L1 F9 FAM114A2 FBLN1 FDPS FOXJ3 GLO1 GNG13 GNG4 GNPDA2 GUCY1A2 HMG20A IMMT ITGAM ITGB2 ITPR2 JAKMIP3 KCTD8 LCP1 LURAP1L LYAR MADD MBOAT7 MTCL3 MTSS2 NADK2 NCAM1 NELL1 NKAIN3 NKRF NUP58 OPLAH PADI2 PAK5 PDE4D PHYHD1 POP1 PPP1R9A PRKCE PRRT1 PSMB2 PSMC1 PXN RAB3IP RANGAP1 RASA2 S100A2 SERINC3 SERPINA1 SETD1A SLC17A5 SLC20A1 SLC33A1 SNRNP40 SNRNP70 SNX10 SNX7 TAGLN2 TIMM10 TMEM230 TOMM20 TRIO UNC5C YLPM1 ZFR

Column: ALZ-21-e14375-s013.xlsx-modules_BA40-M14_Cytoskeletal
Genes (84): ADIRF APBB1IP ARPC4 ARSG ASPHD2 BAIAP3 BIN2 BRCC3 BTBD17 CAMLG CDK5 CHPT1 CNTN6 CNTNAP2 CORO2A CSTA CTBS CXCL16 DEGS1 DIAPH2 EIF2B2 EML3 EPB41L2 EPHB1 FERMT3 GADL1 GDPD5 GNA12 HDAC8 HEBP2 HLCS IDUA ILDR2 ISYNA1 KIAA0232 KLC2 KLHL11 LCLAT1 MRPL23 MRPL50 MTUS2 NLGN4X NTNG1 NYAP1 OCLN PARVB PLEK PPP1R21 PPP4R4 PSMC5 QRICH1 RAP1GAP RAPGEF4 RNF126 ROCK1 RPS5 SCAMP4 SDC3 SELENOO SEPTIN5 SEPTIN8 SERPINE2 SH2D3C SH3BGR SLC38A1 SNRPB2 SRP9 SRSF3 STAB1 STX17 SYNGR3 SYT3 SYT5 TARS3 THOC7 TMEM132B TMEM231 TNXB TRAF2 USP46 YY1 ZCCHC3 ZDHHC9 ZYX

Column: ALZ-21-e14375-s013.xlsx-modules_BA40-M15_Unknown
Genes (86): ADGRB1 ADGRB2 AGMAT AK1 AKAP5 AKAP8 ARL8A ATP2C1 ATP5IF1 ATPAF1 AZI2 BCAS3 BEGAIN CAD CCN2 CDH9 CIAO1 CRACDL DBN1 DHCR24 DLD EEF1E1 ELOA EPDR1 ERG28 GFUS GHITM GRM7 HNRNPH1 HOGA1 HPF1 INPP5A IPO13 KCNAB2 KDSR KIAA0319L LAMP5 LMBRD2 LRRTM2 LRRTM4 LSAMP LTN1 LYST MADD MAP3K5 MRPL20 NBAS NDE1 PDZD2 PEF1 PHYHIPL PPFIA2 PPM1A PPP1R13B PRMT9 RANGRF RC3H1 RGCC RIC3 RINT1 SDHA SEC61A1 SERPINA6 SERPINH1 SLC16A7 SLC41A3 SLC9A6 SNX6 SRPRB STAC2 STK38L STRAP TAFA2 TBCE TECR THOC1 TMEM164 UBE3A USP14 VAMP2 VAMP4 VPS13B VPS4A VWC2L WDR1 WNK2

Column: ALZ-21-e14375-s013.xlsx-modules_BA40-M16_RNA_splicing
Genes (105): ADCY9 AHCTF1 ASPSCR1 ATPAF2 C11orf68 CASKIN2 CDIPT CHKA CHMP5 CLTCL1 CNTNAP5 CORO1B COX7B CSE1L CZIB DNAJC11 DNLZ DPP7 DUSP3 DVL1 ELAVL2 FAF1 FAHD2A FAM184A FBXO3 GK GLDC GLS GOLGA7B GPD1L GPNMB GRAMD1C GTF2F2 H2AZ1 HCN2 HMGA1 HSD17B11 HSPA6 IDNK IFT122 IGSF21 IL16 IMPACT LRFN2 LRRC40 LRRC4B LRRC75A LRRC8C LSM8 MAPK7 MBNL2 MEPCE MTX3 NDUFB9 NEDD4L NICOL1 NMD3 NSF NT5C2 NTNG2 OLFM2 OSBPL11 PGBD5 PLEKHA2 PLXNB2 PLXNC1 PNMA1 PNMA6F POLR1C POLR2C POLR2I POMK PPP2R2C PRPS1 PRR7 PTPN1 RAE1 RPL37 RPL37A RPS29 SAMD4B SATB2 SDHB SERPINB9 SF3B4 SFPQ SHC2 SLC46A1 SLC60A1 SLC6A8 SMARCB1 SPCS1 STK26 STXBP2 STXBP6 SYBU SYN2 TEX264 THEM6 TMEM120A TMUB1 TUBB3 TYW5 VCPIP1 YARS1

Column: ALZ-21-e14375-s013.xlsx-modules_BA40-M17_Metabolism
Genes (82): ACBD7 ALDH1A1 AMACR ANKRD44 ANO8 ARPC2 CES1 CNNM3 CNTN2 CNTNAP1 COL16A1 COQ10A CYB5R3 DCLK1 DNAJB5 EIF1AX ELAVL3 EMB ENTPD5 ERGIC1 F8A1 FADS3 FAM110B FBXO2 FDX2 FHIT FMR1 FNBP1L GDAP1L1 GDPGP1 GPR158 HECW2 HIF1AN HIP1 HSD17B10 KANK1 KBTBD11 LBP LPCAT2 LRRC20 MAP3K3 MAP4 MRPS33 MYO1E NAGLU NAPA NEURL1 NIT1 OSBPL7 PCLO PCSK2 PEX2 PGM2L1 PIP4K2C PLS1 POGLUT3 PRKG2 PSMG1 PTK2 PTPRN2 RGMB RMDN3 RPS12 RPS15A RPS9 SAR1B SDHD SFT2D2 SHISA9 SLC22A17 SPAG1 SPATS2 SPHK2 SPRYD4 STAU1 TM9SF2 TMCC3 TMEM271 TRAPPC5 ZDHHC20 ZNRF2 ZSWIM8

Column: ALZ-21-e14375-s013.xlsx-modules_BA40-M18_Protein_binding
Genes (81): AKAP10 ARHGEF28 ARID1A ASL ASPN C1QTNF4 CAMSAP1 CCDC6 CDC16 CDH11 CHMP6 CLTB CNBP CNOT2 CPLX1 CPSF7 CRP CTCF CTDP1 CTSS CUL9 DDX18 DLG2 DUSP23 DYNLL1 ELAC1 EPHA7 EXOSC7 FAM76A FILIP1L GRAMD1B HNRNPD HNRNPR IDS KIF27 KLC1 LAMA1 MAN2A1 MAPK8IP3 MED1 MED29 MIMS2 MYD88 NAPB NAV1 NDRG4 NDUFAF1 NINJ2 NPC1 NPM2 NTAQ1 NUP107 PALM2AKAP2 PNMA8A PPP1R1B PRRT2 PTAR1 PTPN13 RBP4 RIMS3 RPS14 RPS17 SCFD2 SEC16A SIDT1 SMAP1 SPHKAP STARD3 SUPV3L1 TBC1D5 TELO2 TMEM179B TMPPE TTC27 TTL TUSC2 UBAC1 UNK VIP VRK1 WASHC5

Column: ALZ-21-e14375-s013.xlsx-modules_BA40-M19_Unknown
Genes (74): ACOX2 ACYP1 ADD2 ALDH5A1 AMIGO1 AMT AUH CDC37L1 CELF2 CEMIP2 CFAP298 CKB CKMT1A ELMO1 ENTPD6 EVI5L EXOC6 FAM120C FIS1 FUNDC2 GGA1 GIT2 HCN4 HPCAL1 HRAS IGSF3 KDM1A KLHL36 LINGO2 MTHFS NAP1L4 NHSL2 NSUN2 NTM NUP188 OTUB1 PHACTR4 PLS3 POLDIP2 PPM1K PRPH PTBP1 PTDSS1 PTP4A1 PTPN5 PTRH2 RCAN1 RNF7 ROGDI RPL19 RPS20 SHISA4 SLC6A1 SLIT2 SMARCD3 SNRPC SPIN1 SRP68 SRSF6 SSH1 ST8SIA3 STX18 SYN1 TMEM70 TMUB2 TOR1AIP1 TP53I3 TUBA4A TUBB2A UBE2A UBXN6 UTS2 VIPAS39 VPS33B

Column: ALZ-21-e14375-s013.xlsx-modules_BA40-M20_Metabolism
Genes (65): ACSL6 AFG3L2 AMPD3 ASPRV1 ATP6V1G2 BAG2 CAPG CAPZB CD200 CDK9 CHORDC1 CLIC4 CPNE3 CPT1A CSF1R CTSG CTSZ DPYSL3 DTD1 FABP3 FCHO2 GARS1 GDI2 GMPR2 GRIA3 H1-4 HSPA4 IST1 LAP3 LCMT1 LDHA LHPP MACROH2A2 MAT2A MDH1 MTHFD1L MVD NAA80 NDUFB10 NPC2 NUDT9 NUP205 PDCD5 PDZD4 PEA15 PHACTR3 PHKA1 PIP4K2A PSMB1 PSPC1 PTGDS PUM1 RAB8B RGN RTRAF RYR2 SH3PXD2B SRSF1 TALDO1 TPI1 TSNAX UAP1L1 UGP2 VCAN ZC3H4

Column: ALZ-21-e14375-s013.xlsx-modules_BA40-M21_Extracellular_matrix
Genes (57): ACOX1 AP4S1 BGN CNDP1 CNN1 COL12A1 COL14A1 COL1A1 COL1A2 COL6A2 CRYAB DDA1 EML5 ENPP4 FBN1 FBXL17 FBXO31 FTH1 GLIPR2 GNA13 HOPX HSPA5 IPO7 KDM5C KDM8 KIAA1671 KRT1 LIPE MEN1 MT1H MYO1D NOSIP OAS3 OGN OLFML1 PFKP PIP4K2B PPP2R1A PRELP PYCR3 RANBP9 REM2 RTKN SAMHD1 SKIC3 SMYD3 SPATA20 STXBP3 TBC1D7 TBCD TIMP3 TLE3 TMEM132C TPRN TUBG2 XPO1 XRCC5

Column: ALZ-21-e14375-s012.xlsx-modules_BA9-M1_Metabolism_Protein_folding
Genes (586): A2M ABCB7 ABCC5 ACAD8 ACADVL ACAP2 ACO1 ACO2 ACSF3 ACSL3 ACSS3 ACTN4 ACTR3 ACYP2 ADK ADPRS AFM AGL AGPAT3 AGRN AHCYL1 AHSG AIF1L AK2 AKAP13 ALB ALCAM ALDH2 ALDH9A1 ALG5 ALS2 ALYREF AMPH AMZ2 ANXA11 ANXA3 ANXA7 APEH APIP APMAP APP AQR ARGLU1 ARHGAP17 ARHGAP25 ARHGEF1 ARHGEF6 ARMC1 ASAH1 ASAP2 ASCC1 ASDURF ASH2L ASS1 ATP2B4 ATP6V1A ATP6V1E1 ATRN ATXN1 AZGP1 BACC1 BAG3 BAG6 BCAN BCAP29 BCAT2 BOLA2 BPNT2 BRI3BP BRINP1 BRSK1 C11orf68 C17orf75 C1QB C1QC C4A C7 C8A C9 CACNA1E CADM4 CALCOCO2 CAMK1G CAMLG CANX CAPN1 CAPN2 CAPS CAPZA1 CARHSP1 CARS1 CARS2 CAT CCDC12 CCDC6 CCK CCNK CCT8 CD109 CD99L2 CDC37 CDC37L1 CDH2 CDH6 CDKN1B CEP41 CFP CHCHD4 CHL1 CHMP2A CHORDC1 CKMT1A CLASRP CLMP CMC1 CMPK2 CNIH3 CNTN5 CNTNAP2 CNTNAP4 COA4 COA7 COL6A2 COPB1 COPE COXFA4 CPB2 CPEB2 CPNE8 CPOX CRIP2 CROCC CRPPA CRTAC1 CRTC1 CRYL1 CSRP1 CSTB CTSD CYBC1 CYGB CYP51A1 CZIB DAGLB DAP DCC DCTN1 DDB1 DDR1 DDX3X DDX42 DDX46 DECR1 DEF6 DEK DEPTOR DIP2B DNAJC3 DNASE1L1 DNASE2 DOCK11 DOCK2 DOCK9 DPH5 DPYSL3 DRAP1 DTNA DTX3L DYNLT1 ECI1 ECI2 EEA1 EEF1AKMT2 EFEMP2 EFHD2 EFL1 EIF3B EIF3J EIF6 ELAC1 ELAVL2 ELAVL4 ELOF1 EML1 ENO1 ENO2 ENSA ENTPD5 ENY2 EPDR1 ERLEC1 ETF1 ETFA ETNK1 EXOSC9 FAF2 FAHD2A FAM151B FAM20B FARP2 FASTKD4 FASTKD5 FBLN1 FBP1 FBXL17 FBXO11 FBXO21 FBXO44 FERMT3 FERRY3 FGFR1OP2 FGFR3 FH FHL3 FKBP1A FN3K FN3KRP FNTB FOXK1 FSCN1 FUT8 FZD7 G3BP1 GALC GALNT2 GALNT7 GARS1 GBP1 GCDH GCHFR GDI1 GDI2 GFRA1 GFRA2 GGA2 GGACT GGCT GHDC GIMAP5 GLUD1 GLUD2 GMDS GMFG GMPPB GNB2 GOLGB1 GOT1 GPAT4 GPHN GPKOW GPX4 GRIP2 GSN GTF2B H1-2 HAAO HAGH HAGHL HAPLN1 HECTD1 HEXB HIBCH HLA-A HLA-DRB5 HNRNPA0 HNRNPA2B1 HNRNPUL2 HP HPN HSD17B4 HSD17B8 HSDL2 HSPA12B HSPA1A HSPA6 HSPH1 HVCN1 HYOU1 IBA57 IDH1 IFI16 IFI35 IFT140 IGF2R IGSF1 ILF2 ILF3 IMPA1 INPP1 ISCA1 ITCH ITFG2 JCAD KATNAL1 KBTBD11 KGD4 KHSRP KLC1 L1CAM LAMB1 LARS1 LCMT1 LDHA LIMCH1 LMAN2 LMNA LMNB2 LTC4S LUC7L2 LY75 MACO1 MAFG MAGI1 MALSU1 MAP2K2 MAPDA MAPK1 MAPK10 MARS2 MAT2A MATN2 MEMO1 MOCS2 MPST MRPL17 MRPL41 MSH2 MST1 MTNAP1 MTOR MYH9 NADK NADK2 NAGLU NCAN NCOA5 NCOR2 NDUFA13 NDUFS1 NEDD8 NEO1 NHERF1 NICOL1 NISCH NKTR NLE1 NOAZFP NOL3 NOVA2 NPC2 NPEPPS NRXN2 NSUN2 NT5C2 NTAQ1 NUDT2 NUP133 NUP62 OARD1 ORC2 ORMDL2 PA2G4 PARVA PBLD PCDHB13 PCIF1 PCSK1 PDE1A PDIA4 PDLIM4 PDZRN3 PEPD PHGDH PHLPP2 PICALM PIK3C2A PIK3R4 PIN4 PITHD1 PITPNA PITPNC1 PLCG2 PLEC PLEKHB1 PLLP PLRG1 PLXNB1 PNKD PNPO PPA2 PPFIA1 PPFIA2 PPFIBP2 PPIL4 PPIP5K1 PPP1R16B PPP5C PPT1 PRAF2 PRCC PRKACA PRKCD PRKCZ PRKG1 PROS1 PRPSAP1 PRPSAP2 PSMA2 PSMA3 PSMA4 PSMA6 PSMA7 PSMB1 PSMB5 PSMB6 PSMB7 PSME1 PSME4 PSPH PTK2 PTPN11 PTPN4 PTPRF PTPRS PTPRZ1 PURB PYGL QRICH1 RAB13 RAB34 RAB5B RACK1 RAI14 RALGAPB RANBP2 RARS2 RBCK1 RBM15B RBMXL1 RBP4 RBX1 RCAN1 REEP6 RER1 REXO2 RFC4 RFTN2 RGS10 RIC3 RMC1 RNASET2 RO60 RPL17 RPL5 RPL9 RSU1 RTCA RTCB RUFY1 RUVBL1 SAFB2 SANBR SCO1 SDF4 SEC24B SEC62 SELENBP1 SEMA6D SEPTIN11 SEPTIN2 SEPTIN8 SERPINF2 SERPINI1 SET SEZ6L SGTB SH3BGRL SH3GL2 SHFL SIAE SIPA1 SLC35B1 SLC38A7 SLC39A10 SLC4A1AP SLC67A1 SLK SMAD4 SNAP91 SNAPIN SNRPC SPECC1 SPRY4 SPTBN1 SQSTM1 SRGAP3 SRP72 SRPRA SRR SRSF10 SRSF3 SRSF6 SSR3 STAG1 STAMBP STAT3 STEAP3 STIP1 STMN3 STRN4 STT3B STX4 SUB1 SUMO1 SUMO2 SURF4 SYNPO2 TAGLN2 TAGLN3 TANGO2 TARS1 TBC1D2B TBK1 TCP1 TDP2 TDRD10 TFRC THOP1 TIMM50 TINAGL1 TJP2 TKFC TMCC2 TMEM132D TMEM209 TMLHE TMOD2 TNPO1 TNR TOLLIP TOMM34 TOP2B TPD52L2 TPR TPT1 TRADD TRIM2 TRIM28 TRMT6 TRMT61A TSC22D4 TST TTC38 TXN TXNDC17 TXNDC5 TXNL1 UACA UBA5 UBE2N UBR5 UBTF UEVLD UFD1 UNC45A UNG USP47 VASN VCP VPS8 VSNL1 VSTM2A VTN WAC WASF3 WDR18 WDR81 WIPF2 WWP1 XPNPEP3 XYLT1 ZER1 ZFR ZFYVE16 ZNF691 ZYG11B

Column: ALZ-21-e14375-s012.xlsx-modules_BA9-M2_Protein_binding
Genes (190): ACAT1 ACP1 ADSL AGO1 AK3 ALKBH4 AMDHD2 AP1B1 ARPC5L ASF1A ATP1A1 ATP6V1B1 ATPAF2 BAG1 BLMH BTD CAPNS1 CARTPT CBR4 CD93 CDC42 CDH20 CFL2 CNDP2 COASY COL16A1 COPS7A CPE CPNE5 CPNE9 CPQ CRK CRKL CTSB CTSZ CUL5 CYRIB DBN1 DDI2 DPP9 DPYD DPYSL4 DYNLL2 EIF2S3 EIF4E ELP2 EMILIN2 ENO1 ESD ETFB FABP5 FBP2 FNTA FPGT FUCA2 GCA GLOD4 GMPR2 GSR GSTM2 GSTM5 GSTZ1 HADH HAPLN3 HARS1 HDDC2 HDHD3 HEBP2 HMGB2 HNRNPL HSPE1 HTATSF1 IDI1 ISOC1 JAM3 KHK LACTB2 LAMP1 LAP3 LIMS2 LRIG2 LTA4H MAGOH MAPRE1 MAT2B ME1 MED15 MIF4GD MINPP1 MON1B MRPL34 MRPL38 MSRB2 MSRB3 MTAP MYG1 NAA25 NAE1 NCALD NFASC NHEJ1 NIT2 NME2 NUDT16 OGA OLA1 ORM1 PABIR2 PAICS PAK4 PCDHB4 PDCD6IP PEBP1 PGM2 PGM2L1 PHYHD1 PHYKPL PKM PKNOX2 PLBD1 PLCG1 POFUT2 PPA1 PPIB PPP2R1A PPP2R5A PSMA5 PSMB4 PTER PTGDS PTPRG RAB14 RAB18 RAB21 RAB2A RAB4A RAB4B RAB7A RAP1A RAP1B RAPH1 RBKS RENBP RMDN1 RNH1 RPA3 RPE RPL11 RPRD1B RPS7 RPSA SCPEP1 SCRN3 SDAD1 SEPTIN10 SERPINA6 SLC5A6 SMTN SNAP25 SNRPD3 SNRPN SNX12 SNX5 SOX8 SPTAN1 SREK1 TATDN1 TBC1D23 TFG THAP4 TIPRL TKT TPD52 TPK1 TPMT TRIP10 TSNAX TUB TXLNG TXNDC12 TXNDC9 TXNL4A UFC1 USP14 VAT1 VPS25 WBP2 WDR45B YOD1 YRDC

Column: ALZ-21-e14375-s012.xlsx-modules_BA9-M3_Transcriptional
Genes (189): AARS2 AGO2 AIFM1 ALKBH3 ANGEL2 ARIH2 ARPC1B ARPP21 ATG3 ATXN3 BAX BBS2 BIN3 BORCS7 BTBD17 C16orf86 C1RL CALU CAPZA2 CCZ1B CDH4 CDK17 CDKN2C CDV3 CERT1 CLDN12 CLPTM1 CLVS1 CMPK1 CNRIP1 COQ8B CORO1C COX20 CSK CTSA CYBRD1 CYFIP2 DAO DERL2 DLST DNAJC1 DPP6 DSCAML1 EEFSEC EHD1 EIF4E2 EPM2AIP1 ERAP1 ERLIN1 ESS2 EXOSC10 FDXR FEM1B FLRT3 FTH1 FTO FXYD6 GIT1 GLYR1 GNPNAT1 GRK2 GTF3C1 GTPBP1 H1-3 HERC1 HK2 HPS3 HSPA1L ILK ILKAP JKAMP JMY KCND3 KCNT1 KIF3C KIT LGALS1 LGALS3BP LIAS LYPLA1 MAN2A2 MAN2C1 MAP3K9 MAP4K2 MAP7 MAP7D1 MAST4 MBOAT2 MCCC2 MCTP1 MFAP3L MFHAS1 MORF4L2 MPP7 MRGBP MRPS18A MRPS24 MTMR12 MTMR7 NAAA NALCN NDUFAF2 NDUFAF3 NEMP1 NINJ2 NLGN1 NOPCHAP1 NQO1 NR1H2 NT5DC1 NUCB1 NUDT3 NUP205 NUP54 OFD1 OTUD6B OXSR1 P4HB PARK7 PCDH9 PDE6D PDIA3 PHYH PIGR PIGS PINX1 PLBD2 PLCB3 POLR2B POLR2G PPP1R1A PPP4C PRDM2 PRKAA1 PRPS1 PRUNE1 PSD2 PTPN13 PTPRU RAN RBBP5 RBM33 RIC8A RIMOC1 RPL13 RPL22 RPS10 RPS28 RTN4R RUVBL2 SAR1B SARS1 SEMA4C SH3RF1 SLC20A2 SLC35B2 SLC4A7 SMPX SNRPD2 SON SPOCK1 SRSF1 SRSF9 STMN2 SYT11 TAB1 TARS2 TECPR2 TIAL1 TLE4 TMEM132C TMPO TPBG TRMT2A UBP1 UBQLN1 UBQLN2 UBR7 UFL1 UNC119 VPS16 WASL WIPF3 XPNPEP1 XPO4 YBX1 YEATS2 YWHAG ZNF609

Column: ALZ-21-e14375-s012.xlsx-modules_BA9-M4_Cytoskeleton
Genes (630): AARSD1 ABCB8 ABCD2 ABCF2 ABHD11 ABHD6 ABR ACACA ACAT2 ACY3 ADCY2 ADGRL3 ADO AGA AHNAK AIP AK4 AKAP9 ALDH3A2 AMPD2 ANK1 ANKFY1 ANKH ANKRD17 ANKRD46 APEX1 API5 ARAP1 ARCN1 ARHGAP1 ARHGAP35 ARHGAP39 ARHGAP44 ARHGAP5 ARHGDIB ARHGEF2 ARL15 ARL6IP5 ARPP19 ATL1 ATP13A3 ATP2A2 ATP6V1C1 ATP6V1G1 AURKAIP1 AVL9 BACE1 BCKDK BCR BID BLOC1S5 BLTP1 BMERB1 BORCS5 BRD4 BRD8 BRINP2 BUD23 C19orf53 C1S C1orf174 C1orf198 C2 C2orf69 C3 C3orf38 C9orf78 CABP1 CACNA2D2 CACNG2 CACYBP CALD1 CALM1 CALML3 CAMKK1 CAMKK2 CAND2 CAPG CAPZB CARMIL2 CAVIN2 CBX1 CCAR1 CCDC124 CCDC127 CCDC85C CCDC9 CD200 CD2AP CD46 CDC23 CDC42BPB CDC42EP1 CDH10 CDIPT CDK14 CDK5RAP3 CDR2L CELF3 CFB CFI CFL1 CHDH CHI3L1 CHKB CHMP4A CLIP1 CLIP2 CLIP3 CNNM1 CNNM2 CNTN1 CNTN6 COA1 COL9A2 COPA COPG1 CORO7 COX5B COX6B1 COX7C CPNE3 CRMP1 CRYBG3 CSDE1 CSE1L CSRP3 CSTF3 CTNNB1 CTPS2 CWC15 DAB2IP DCP2 DCTN6 DCX DENR DERA DFFA DGKA DGKB DHX9 DIP2A DIP2C DLG1 DLG2 DMWD DMXL1 DNAJA1 DNAJA4 DNAJB14 DNAJC11 DNAJC13 DNAJC16 DOCK5 DOHH DPP3 DSTYK DUT DYNC1H1 ECH1 ECM1 EDC4 EEF2 EFHD1 EFR3A EFR3B EHD3 EIF2B2 EIF2B3 EIF2S1 EIF2S2 EIF3A ELFN2 ELOA EMC1 EMC3 EML2 EPB41 EPC2 EPHB6 ETFDH EXOC3 EXOC6 EXOC6B EXOC8 EZR FBXO31 FBXO33 FBXW5 FCHO2 FCHSD1 FGD5 FIG4 FKBP3 FLNC FNBP1 FSD1L FYN G6PD GAB1 GABRA2 GAK GALK2 GAN GATM GBA2 GBF1 GCLM GCN1 GKAP1 GLA GLIPR2 GLS GOLGA7B GPALPP1 GPD2 GPR107 GPSM1 GRAMD4 GRIN2A GRIPAP1 GRK6 GSTCD GUCY1A2 HACD3 HAGH HAX1 HDGF HDLBP HECTD4 HEPACAM HEXIM2 HMGN5 HSPA12A HSPA4 HSPB8 HSPBP1 HTT IARS1 ICA1 IMPA2 INPP5F INTS13 IPO9 IQSEC2 IRF2BP2 IRGQ IRS1 ITGB1BP1 ITIH3 IVNS1ABP JAG1 JAKMIP3 JMJD7 KAZN KCNA3 KCTD12 KCTD16 KCTD3 KDELR1 KDM1A KDM8 KIAA1143 KIDINS220 KIF13B KIF3A KIF3B KIF5B KLHL26 LAMA1 LAMA2 LAMC3 LAS1L LCP1 LDHB LGMN LMNA LNPEP LNPK LOC102724023 LOC102724594 LPCAT1 LRBA LRG1 LRRC59 LRRC7 LSM8 LUC7L LZTS1 MAGI2 MAN1A2 MAOA MAP2K6 MAP4 MAP4K4 MAP6 MAP6D1 MAP7D2 MAP7D3 MAPK8IP2 MAPKAP1 MARCKS MARS1 MBLAC2 MCAM MCRIP1 MEGF8 MESD MGST2 MINDY3 MLC1 MMRN2 MPHOSPH8 MPI MPP2 MRFAP1 MRPL28 MRPL46 MSN MTARC1 MTCH1 MTMR1 MTPN MTSS2 MTX2 MUL1 MYH7B MYO18A MYO1B MYO5A NABP2 NANS NARS1 NASP NBEA NCDN NCF2 NDRG1 NDRG2 NDUFA10 NDUFA5 NDUFAF6 NDUFV3 NENF NF1 NFIA NHLRC2 NLRX1 NMI NNT NOTCH1 NRCAM NRDC NRXN3 NSRP1 NTRK3 NUCLEOLIN NUDT1 NUDT14 NUDT6 NUP153 NUP214 OGDHL OLIG1 OLIG2 OPTN OXR1 PABPC1 PACSIN3 PAIP1 PAK1IP1 PAK2 PANK4 PAPSS1 PARG PARP4 PAXX PCDHAC2 PDCD4 PDCD5 PDE2A PDF PDK1 PDLIM5 PDS5A PDXDC1 PFAS PFDN2 PFDN4 PGM5 PGRMC2 PHACTR1 PHAX PHB1 PHB2 PHF2 PHKA2 PHKG2 PI4KA PLA2G6 PLD1 PLXNB3 PNISR PNOC POLR1D POLR2D PPFIA3 PPFIA4 PPP1R7 PPP2R2D PQBP1 PREP PREX1 PRKAR1A PRKAR2A PRKN PRKRIP1 PRMT9 PRODH PRXL2A PSMD2 PSME3IP1 PTGR2 PTPMT1 PTPN5 PTPN9 PTPRR PTPRT PUF60 QKI RAB3GAP2 RAB5C RABEPK RAD50 RALGPS2 RANBP9 RAP2B RAPGEF2 RAPGEF5 RASA2 RASAL1 RASGRF1 RASSF9 RB1CC1 RBM12B RBM5 RBMX RC3H1 RCBTB1 RCC2 REPS1 RFC1 RFESD RGS3 RICTOR RNF11 RNF170 RNF7 ROBO2 RPL15 RPL36A RPN1 RPN2 RPS11 RPS18 RPS21 RPTOR SAA1 SACM1L SACS SAMD14 SARNP SASH1 SBDS SBSN SCLY SCRN1 SCRN2 SCYL1 SEC61B SELENOO SEMA6A SERBP1 SERF2 SERINC3 SERPINB8 SERPINF1 SESTD1 SETD7 SETMAR SEZ6 SF1 SF3A1 SF3A2 SFPQ SGSM1 SH3BGRL3 SH3KBP1 SH3PXD2B SHANK3 SHMT2 SHOC2 SKIC2 SKIC3 SKP1 SLC25A13 SLC27A4 SLC2A6 SLMAP SMARCE1 SMCR8 SMG6 SMNDC1 SMPD4 SNAP25 SNCG SNRNP70 SNRPE SNW1 SNX4 SOD1 SPAG7 SPCS2 SPR SPRYD3 SRP14 SRSF7 SSR4 STAM STK11 STOML2 STON1 STT3A STXBP5 STXBP5L SUCLA2 SUMO3 SVOP SYNE1 SYNJ2 SYNJ2BP SYT4 SZRD1 TAOK2 TATDN3 TBC1D15 TBCD TBL2 TCEA1 TEK TGFBI THNSL2 THTPA TICAM2 TIMM21 TM9SF4 TMCO1 TMED2 TMED9 TMEM11 TMEM145 TMEM192 TNFRSF14 TNFRSF1A TNPO2 TPM1 TPM3 TPPP TRAPPC10 TRAPPC11 TRIM25 TRIM3 TRIM36 TRIM46 TRIO TRMT1 TTL TTLL12 TUBA8 TUBB TUBB1 TUT7 U2SURP UAP1 UBE2M UBE3C UBE4A UBR2 UBR3 UBR4 UBXN1 UBXN4 UBXN7 UFSP2 UNC13A UNC5B UPRT USP35 USP39 USP54 USP8 USP9X VCPIP1 VPS13A VPS13D VPS33B VPS35 VPS41 VPS4A VPS50 VPS51 VPS52 WASF2 WDFY3 WDR11 WDR37 WDR44 WDR53 WDR55 WIPF1 XPA XRN2 YARS2 YDJC ZC3H6 ZDHHC5 ZMPSTE24 ZNF174 ZNF326 ZW10

Column: ALZ-21-e14375-s012.xlsx-modules_BA9-M5_Transporter_activity
Genes (123): A1BG ABI3 AHDC1 ARID4A BBX BCL10 BDH1 BNIP1 BRCC3 C8orf33 CAMK2B CAMK2D CC2D1A CCDC50 CD248 CELF5 COPS9 COX7A2L CPNE7 DCAKD DDX54 DNAJA2 DNAJC19 DNAJC5 EFNB1 EPB41L3 EPHX1 EPHX4 ERC1 EXOC1 EXOC2 EXOC7 FAM114A1 FAM120C FDX2 GALK1 GET3 GFOD1 GK GNG3 GRIA1 GRIN1 GRM7 HLA-E IFI27L2 KIF13A LASP1 LIN7B MAOB MAPRE2 MCC MGST3 MKRN2 MRPL19 MRPS6 MTARC2 MTX1 MXRA8 MYH10 NDUFA12 NDUFA9 NDUFAB1 NEDD4L NUMA1 OPA1 OSCP1 PATL1 PDK2 PFKL PFN2 PIH1D1 PKN2 PLD2 PLSCR3 POGLUT1 POGLUT3 POLR2E POMGNT1 POR PPOX PPP1R12C PPP2R5B PRPF39 PSMC1 PTPRK PURA RAB31 RAB9B RBM10 RBM27 RBM39 RHEB RPL13A RPS6KA3 RUFY3 SAMM50 SCARA3 SCARB2 SCN3B SDR39U1 SEC22B SHISA7 SLC25A22 SLC7A11 SLC9B2 SNX14 SNX3 SRGAP2 STRADA SYT3 TBC1D22A TGFBR1 TMEM126A TPST2 TRAPPC2L TRAPPC9 TUBA4A UBE3B UQCRB VPS33A VPS53 WDR82 ZC3HC1
